Source: Rummagene, which extracts columns of genes from supplementary tables. Genes are given as human symbols even where the study used another organism, and not in the table's order.

Genes (19): FTO, HNRNPA2B1, HNRNPC, IGF2BP1, IGF2BP2, IGF2BP3, METTL14, METTL16, METTL3, RBM15, RBM15B, RBMX, VIRMA, WTAP, YTHDC1, YTHDC2, YTHDF1, YTHDF3, ZC3H13
Column: JCLA-36-e24113-s008.txt--M6AGene
Caption: including 502 HNSCC and 44 normal samples from the TCGA‐HNSCC project. A heatmap (Figure **S1**)  Table S1  Click here for additional data file

Paper: PMC8761472
